Paper: PMC11588065
Source: Rummagene, which extracts columns of genes from supplementary tables. Genes are given as human symbols even where the study used another organism, and not in the table's order.

Column: pnas.2404927121.sapp.pdf-9-Marker
Genes (18): CCR2 CCR7 CD14 CD19 CD24 CD274 CD86 CD8A CSF1R CSF2RA FCGR1A FLT3 IL7R ITGAE KIT NCR1 PTPRC XCR1
